Gene lists read by software from the paper's tables and supplementary files (Rummagene). Names were converted to human gene symbols, whatever the organism studied; row order is not kept.

Genes (9): FCER1G, ITGAM, ITGB3, PLCG2, PTPN6, PTPRC, RAC2, SYK, VAV1
Column: 12967_2025_6915_MOESM10_ESM.xlsx-SupplementaryTable14_alluval-gene; 12967_2025_6915_MOESM10_ESM.xlsx-SupplementaryTable14_tur_alluva-gene

Genes (13): ADGRE1, COL1A1, COL1A2, COL3A1, CSF1R, CYP51A1, FCER1G, ITGAM, PTPN6, PTPRC, RAC2, SQLE, VAV1
Column: 12967_2025_6915_MOESM10_ESM.xlsx-SupplementaryTable14_hubs_dgidb-search_term

Genes (15): COL1A1, COL1A2, COL3A1, CSF1R, CYP51A1, FCER1G, FCGR3A, FCGR3B, ITGAM, JAG1, PTPN6, PTPRC, RAC2, SQLE, VAV1
Column: 12967_2025_6915_MOESM10_ESM.xlsx-SupplementaryTable14_hubs_dgidb-match_term; 12967_2025_6915_MOESM10_ESM.xlsx-SupplementaryTable14_hubs_dgidb-gene

Genes (12): CD74, COL1A1, COL1A2, FCER1G, ITGAM, ITGB3, PLCG2, PTPN6, PTPRC, RAC2, SYK, VAV1
Column: 12967_2025_6915_MOESM10_ESM.xlsx-SupplementaryTable14_tur_hubs_d-search_term; 12967_2025_6915_MOESM10_ESM.xlsx-SupplementaryTable14_tur_hubs_d-match_term; 12967_2025_6915_MOESM10_ESM.xlsx-SupplementaryTable14_tur_hubs_d-gene

Paper: PMC12487177
